Paper: PMC8587087
Gene lists read by software from the paper's tables and supplementary files (Rummagene). Names were converted to human gene symbols, whatever the organism studied; row order is not kept.

Column: sensors-21-07381.nxml--NLI
Caption: Details of the demographics and clinical scores of the SCI patients are reported in **Table 1**  Demographics (age, sex, height, and BMI) and clinical scores are listed of the spinal cord injury (SCI) patients who participated in the study. Within clinical scores, the completeness of injury (AIS), neurological level of injury (NLI), lower extremity motor score (LEMS), light touch, pin prick, and the mobility sub-score of the spinal cord independence measure (SCIM) are reported. The preferred walking speed as determined during the measurement is given for each patientC7L5T4T7C6T4-6T3T12C1
Genes (5): CD6, CD4, C7, C6, SLC25A5
